Paper: PMC7477576
Source: Rummagene, which extracts columns of genes from supplementary tables. Genes are given as human symbols even where the study used another organism, and not in the table's order.

Column: 41598_2020_71298_MOESM6_ESM.xlsx-Sheet1-Supplementary_Table_S7_Neurotrophic_factors_and_axon_guidance_genes
Caption: (PAR1) and MMP1 (MMP1/PAR1 pro-angiogenic signaling18)—total 72.5% (29/40) of genes (Fig. 3, Supplementary Table **S6**)  Supplementary Table S7
Genes (102): EFNB2, UNC5C, EFNA4, EPHA1, TENM1, NTN1, SLIT3, SEMA3G, SEMA5B, EFNA5, UNC5B, BDNF, SEMA4A, SEMA4F, NTN3, SEMA6C, NTF4, EPHA4, SEMA4C, ADGRL4, SEMA7A, GFRA1, SEMA4G, PLXNC1, SEMA4B, PLXNA4, ADGRL3, UNC5CL, SEMA3D, ITGAV, EPHA10, ROBO2, FLRT1, SEMA5A, RGMA, GFRA2, NRP1, PSPN, ROBO1, TENM2, EFNA3, NTNG2, ADGRL2, EPHB4, RGMB, DCC, EFNB1, FLRT2, SEMA3B, PLXNB2, ARTN, NRP2, ITGB1, EPHB3, GDNF, PLXNB1, UNC5D, VEGFA, PLXNA1, NEO1, PLXNB3, ADGRL1, EPHB1, NGF, EFNA1, NTNG1, SEMA4D, NTN4, ITGA1, EPHA8, NTF3, EPHA5, GFRA3, ROBO4, EPHA6, SEMA3E, SEMA6B, EPHA7, UNC5A, EPHB2, EFNB3, SLIT1, NTN5, PLXNA3, EPHB6, NRTN, HJV, EPHA3, PLXND1, FLRT3, SEMA3C, SLIT2, SEMA6A, TENM3, EFNA2, EPHA2, SEMA3F, PLXNA2, TENM4, SEMA3A, SEMA6D, ROBO3

Column: 41598_2020_71298_MOESM5_ESM.xlsx-Supplementary_Table_S6-Supplementary_Table_S6_Functions_of_pain_and_metastasis_genes; 41598_2020_71298_MOESM7_ESM.xlsx-Sheet1-Supplementary_Table_S8_Cellular_location_of_pain_and_metastasis_genes_predicted_by_Exocarta_DeepLoc_SecretomeP_and_COMPARTMENTS
Caption: interactions (PPI) were identified using the STRING15 database (Supplementary Fig. S1 and Supplementary Table **S5**)  Supplementary Table S6
Genes (40): AXL, DCBLD2, MMP1, COL6A2, LOXL2, TENM3, PDPN, THBS1, TPM1, EMB, TGFBI, SPARC, PDGFRB, COL4A2, FN1, CEMIP2, ACTN1, INHBA, GJC1, FAP, APLN, FLRT2, F2R, COL5A3, TLL1, STARD13, DKK1, COTL1, ITGA1, LAMA4, CAV1, COL6A1, LGALS1, FST, FSTL1, VEGFC, ARHGAP29, COL4A1, P3H2, PLOD2

Column: 41598_2020_71298_MOESM2_ESM.xlsx-Sheet1-Supplementary_Table_S3_Differentially_expressed_genes_in_N_cancers_with_pain_compared_to_N0_cancers_and_normal_tissue
Caption: 1b. By contrast, patients with precancers, oral epithelial dysplasia (n = 28, Supplementary Table **S2**)  Supplementary Table S3
Genes (388): SOX6, PADI2, ENPEP, RNPEP, ASTN2, LRATD1, ANKRD33B, FLRT2, KRT79, FSTL3, RNF168, TRPS1, ACTN1, CYP4F12, ESD, CEACAM1, CGN, DHRS3, AMN, LTBP4, PDE3A, CHEK2, EMB, COL5A3, DNAH5, SCML2, GPX2, ADD2, ADAMTS6, COL6A2, CYP4F3, PLOD2, ROBO4, PCDHB9, JAKMIP3, EPHB6, ZNF324, BLMH, AP3B2, RAB2A, AKR1C3, CARD18, IL24, PAMR1, PIGZ, PRXL2A, MMP10, RASD2, OSBP2, ABCC5, OLFML2B, AKR1B10, PAXIP1, EPHB3, EGFLAM, CMYA5, DIAPH2, PPP3CA, MCTS1, MTARC1, CNNM1, KLHL23, ADH7, TADA1, PGAP4, BIRC2, SULT1E1, ARHGEF26, GLS2, ARL8A, NLRP10, FN1, IL20RA, CCDC97, IGSF9, FLT4, MYLK3, POU3F1, PPP1R1A, E2F2, GABRB3, NLGN4X, LMNTD2, SPARC, TRPM4, HEYL, GTF2F2, DSC1, PYGM, KCNE4, OSBPL6, HSPB6, KIAA1671, CCT5, TLL1, MAPRE3, LASP1, ARMC1, ABO, CYP2R1, COL4A1, IP6K2, MAGI1, SLC51A, CRLF1, PDZK1, GGT5, PITPNM3, SMIM10L2A, ARL4A, HTR1D, MAGT1, TMEM14B, GJC1, SLC20A2, CES3, TGFBI, ZDHHC11B, CBR1, FOXL2, MYL3, CHODL, ANGPT2, ZDHHC11, CASKIN1, TMEM45A, TM7SF3, IGFBP7, ADARB2, SLC16A14, SULT1A1, HSD11B2, IL11, DNAJC22, PBX1, DMRT2, ITGA1, FOXA1, EVPLL, FSTL1, NET1, PDPN, MB, CKM, ABCB10, DIRAS2, MSRB3, FSTL4, KMO, TMEM52B, FOXP2, WDR72, GRIN1, TFPI2, WEE1, CLPTM1L, P3H1, BET1, PITX2, AKR1C1, DRC9, VEGFC, DIPK2A, CFAP161, PRMT8, CDK6, PLAT, FBXO27, ARHGAP29, AKR1C2, GSTM3, AMTN, PPARA, OCA2, HAL, TMEM37, PPM1L, FAM178B, ATP8A2, CHM, KCNJ8, EFNB2, PGAM2, KCNG3, IL7R, HDAC11, CBR3, GRAMD4, DIO3, FNDC3A, TMEM109, TTN, TRIO, RPL3L, FGD1, TRPV4, CLDN7, TMEM116, LOXL4, NHERF1, LRRN4, SPRR5, CALD1, STARD13, P3H2, BCORL1, CGREF1, KRT24, ATP6V1B1, CHCHD10, MAML3, TPM2, URI1, CUL9, ZNF813, BMP7, RYR3, ANKUB1, GSR, PRIMA1, CYP4F11, SPECC1, KLRG2, ANXA5, TRAPPC2, HOOK2, FAM117B, EFS, GTF2IRD1, ABCC2, COQ8B, ZNF574, UGT1A5, ABCA13, DAP, PDGFRB, SPIRE2, CES1, ELF3, MMP1, ANKRD6, ADPRHL1, ARVCF, HYAL4, TENM3, SRPX, ILDR1, APBB2, SYK, PODXL2, LOXL2, MTRR, CRIM1, EDA, LAMA4, TMEM200A, GSTM4, TMPRSS11A, LURAP1, ACAN, TFDP2, SPSB4, SACK1F, CDH22, PTPRS, KCNK5, IZUMO1, LZTS2, PGD, SYT16, SOSTDC1, F3, CAPN13, INHBA, CILK1, PRDX2, NOXA1, RBBP8NL, TMEM61, PICALM, TRAM1, CADM4, XIRP1, AXL, TMEM43, AREG, ACTA1, GPM6B, ARHGEF11, PRSS23, KMT5A, SOX2, P2RY1, TSPAN5, FOXL2NB, SPCS3, GRIN2A, UGT1A10, ZYG11A, LENG9, CEMIP2, CAVIN1, UGT1A7, GRIN2D, PLEKHG4, GABRQ, F2R, GNAL, NMB, C11orf96, APLN, DCBLD1, SPOCK1, COL4A2, ZDHHC23, KTN1, COL6A1, PRSS12, ADGRF1, SNX12, EIF1B, CAV1, SAMD12, TPM1, SLC16A9, ENO3, RGMA, MYOM1, ZNF703, PCLO, KCNH1, ATP2A1, CBX2, ADTRP, TTC38, TRIM55, ABCC1, VLDLR, PLA2G4A, LGR5, CARMIL3, POMC, UNC5B, ADAM23, FBXL19, COTL1, BCAT2, FAP, LGALS1, PRRT4, ADGRL1, FGFR2, EPHX1, THBS1, MMP15, NEO1, NUDT19, PGAP1, AZGP1, REPIN1, PLXNB1, WNT2B, LRRC4, FST, VGLL3, ANKRD1, FAXC, TNNC2, HLF, SLC4A11, CHRNB4, TRIML2, CFL2, SEMA4B, PARD3, ALDH3A1, TMEM63C, ATP6V1H, KRT37, KRT23, EEF2K, DKK1, BAALC, ALPK2, EVA1C, DCBLD2, NTRK2, C6orf89

Column: 41598_2020_71298_MOESM3_ESM.xlsx-Sheet1-Supplementary_Table_S4_Genes_with_increased_or_decreased_abundance_in_N_cancers_from_patients_with_high_pain_scores
Caption: This analysis found 427 genes that were differentially expressed (FDR < 0.05, Supplementary Table **S3**)  Supplementary Table S4
Genes (91): OSBPL6, TMEM37, CGN, PTPRS, DIPK2A, ACTN1, FAM117B, THBS1, PLOD2, P2RY1, CAV1, AMN, FAP, PGD, PGAP4, LTBP4, ARHGAP29, DIAPH2, SLC4A11, APLN, COL4A1, COL5A3, ARL4A, TRPV4, COL4A2, ZDHHC11B, PPM1L, PLEKHG4, WNT2B, CEMIP2, TPM1, GABRQ, TGFBI, SYK, ELF3, INHBA, P3H2, DHRS3, PDPN, MMP1, TLL1, ANKRD6, COTL1, LAMA4, SLC16A9, PCLO, LGALS1, GNAL, NOXA1, DKK1, ADGRF1, FST, CBR3, PLA2G4A, SPARC, REPIN1, TMEM63C, ZDHHC11, EPHB6, STARD13, AXL, HLF, FLRT2, PDGFRB, CILK1, CLDN7, GJC1, FSTL1, LRATD1, F2R, VEGFC, EMB, SAMD12, HOOK2, FN1, TENM3, COL6A1, GSR, COL6A2, HSD11B2, LOXL2, ABO, CADM4, FOXP2, ITGA1, IL20RA, DCBLD2, BMP7, EPHB3, EFS, ALDH3A1
